Gene lists read by software from the paper's tables and supplementary files (Rummagene). Names were converted to human gene symbols, whatever the organism studied; row order is not kept.

Genes (58): C2CD2 ACSBG1 SCG2 KCNIP4 KIF19 MBOAT1 SYT4 ST3GAL6 KANK4 LAMA2 RET RALYL GRIK2 IFI16 CTNNA2 COL18A1 MAPK4 FSTL5 SLC18A2 PLXDC2 AFF3 KCNMA1 OPALIN BCL6 SGCZ PRKX MEF2C SVEP1 NPTX2 CABLES1 FCHSD2 CNTN1 SV2C SLC6A3 TMEM132C PCDH7 TMEM178A BTG2 GALNT15 CADM3 NHSL1 ROR1 FRY GPCPD1 CHST11 DYSF SLC6A11 RBFOX1 BICC1 CAMK2B CHGB MERTK PAK5 ALDH1A1 CSGALNACT1 CPXM2 ST6GAL1 BNC2
Column: 10571_2026_1810_MOESM2_ESM.xlsx-Supplementary_Table_14-Supplementary_Table_14_Average_expression_matrix_for_the_oligodendrocyte_subcluster_marker

Paper: PMC13796776
